Gene lists read by software from the paper's tables and supplementary files (Rummagene). Names were converted to human gene symbols, whatever the organism studied; row order is not kept.

Genes (6): AFF1 AFF4 ARNT BRD4 CDK9 MLLT1
Column: pnas.2321502121.sapp.pdf-0-Gene

Genes (1986): AADAC AATF ABCD3 ABCF2 ABI1 ABI2 ABRAXAS1 ACACA ACD ACIN1 ACSL3 ACTA2 ACTB ACTG1 ACTL6A ACTR5 ACTR6 ACTR8 ADAR ADD1 ADNP ADNP2 ADRM1 AFF1 AFF4 AGR2 AGRN AHCTF1 AHDC1 AHNAK AHR AIFM1 AIMP2 AKAP17A AKAP8 AKAP8L AKR1A1 ALB ALDOA ALKBH5 ALYREF AMPD3 ANAPC1 ANAPC5 ANAPC7 ANK2 ANKHD1 ANKRD11 ANKRD12 ANKRD17 ANXA1 ANXA2 ANXA5 AP1M2 AP2A1 AP2A2 AP2B1 AP2M1 API5 APOA1 APOBEC3B APOBEC3C APOBEC3F AQR ARF6 ARG1 ARGLU1 ARHGAP21 ARHGAP29 ARID1A ARID2 ARID4B ARID5B ARL6IP4 ARMC5 ARNT ARPC4 ASCC1 ASCC2 ASCC3 ASCL2 ASDURF ASF1A ASF1B ASH1L ASH2L ASPH ASPM ASXL2 ATAD2 ATAD3A ATAD3B ATAD5 ATF7IP ATN1 ATP2A2 ATP5F1A ATP5F1B ATP5MK ATP6V1E1 ATRX ATXN1 ATXN1L ATXN2 ATXN2L ATXN7 ATXN7L3 AURKA AURKB AXDND1 AZGP1 B3GAT3 BABAM2 BACC1 BAG2 BAIAP2 BANF1 BANP BAP1 BARD1 BAZ1A BAZ1B BAZ2A BAZ2B BBX BCAS2 BCLAF1 BCLAF3 BCOR BCORL1 BEND3 BHLHA15 BHLHE40 BIRC5 BLM BLMH BMAL1 BMAL2 BMI1 BMS1 BOD1L1 BOP1 BPTF BRCA1 BRCA2 BRCC3 BRD1 BRD2 BRD4 BRD7 BRD8 BRD9 BRI3BP BRIX1 BRK1 BRMS1 BRMS1L BRPF1 BRPF3 BRWD1 BRWD3 BTBD1 BTBD2 BUB3 BUD13 BUD31 BYSL C11orf68 C11orf98 C19orf47 C1QBP C1orf226 C1orf35 C3 C5orf24 C6orf120 C9orf78 CAAP1 CABIN1 CACTIN CALML5 CALR CAMK2D CAMTA2 CAPRIN1 CAPZA1 CASC3 CASK CASP14 CAT CBFA2T2 CBFB CBLL1 CBX1 CBX2 CBX3 CBX4 CBX5 CBX6 CBX7 CBX8 CCAR1 CCAR2 CCDC12 CCDC137 CCDC71 CCDC71L CCDC86 CCDC9 CCDC9B CCNC CCNH CCNK CCNL1 CCNL2 CCNQ CCNT1 CCNT2 CCRL2 CCT2 CD2BP2 CD59 CDC16 CDC40 CDC5L CDC73 CDCA2 CDCA5 CDCA7 CDCA7L CDCA8 CDK10 CDK11B CDK12 CDK13 CDK7 CDK9 CDKN2AIP CDSN CDYL CEBPB CEBPZ CENPB CENPC CENPF CEP170 CEP170B CEP43 CEP78 CETN2 CETN3 CFAP100 CFAP20 CFAP99 CFL1 CGN CHAF1B CHAMP1 CHCHD3 CHD1 CHD2 CHD3 CHD4 CHD6 CHD7 CHD8 CHD9 CHERP CHLSN CHRAC1 CHTOP CIC CIRBP CIRSR CIZ1 CKAP2 CKAP2L CKAP4 CLASP1 CLASP2 CLINT1 CLK1 CLK2 CLK3 CLK4 CLOCK CLP1 CLTC CLU CMAS CMTR1 CNIH4 CNOT1 CNOT7 COIL COP1 COPA CORO1A CORO1C COXFA4 CPSF1 CPSF2 CPSF3 CPSF4 CPSF6 CPSF7 CREB1 CREBBP CRIPT CRNKL1 CRY1 CRY2 CS CSNK1A1 CSNK1D CSNK1E CSNK2A1 CSNK2A2 CSNK2B CSTA CSTF1 CSTF2 CSTF2T CSTF3 CTBP1 CTBP2 CTCF CTNNB1 CTNNBL1 CTNND1 CTR9 CTSD CUL1 CUL3 CUL4A CUL4B CWC15 CWC22 CWC25 CWC27 CXXC1 CYFIP1 CYFIP2 DAD1 DARS1 DAXX DAZAP1 DCAF7 DCD DDB1 DDOST DDX1 DDX10 DDX17 DDX18 DDX20 DDX21 DDX23 DDX24 DDX27 DDX31 DDX39A DDX39B DDX3X DDX3Y DDX41 DDX42 DDX47 DDX49 DDX5 DDX50 DDX51 DDX52 DDX54 DDX55 DDX56 DDX6 DECR1 DEK DERL1 DGCR6L DGKE DHCR7 DHX15 DHX16 DHX29 DHX30 DHX33 DHX35 DHX36 DHX38 DHX40 DHX57 DHX8 DHX9 DIDO1 DKC1 DLG1 DLG5 DMAP1 DNAAF10 DNAH17 DNAJA1 DNAJA2 DNAJA3 DNAJB12 DNAJB6 DNAJC16 DNAJC9 DNMT1 DNTTIP1 DNTTIP2 DOCK6 DOCK7 DOT1L DPY30 DR1 DROSHA DSC1 DSC3 DSG1 DSG2 DSN1 DSP DST DUSP11 DYNC1H1 DYNC1I2 DYNC1LI1 DYNC1LI2 DYNLL1 DYNLL2 DZANK1 EBNA1BP2 ECM1 ECT2 EDC4 EED EEF1E1 EEF1G EEF2 EFTUD2 EHMT1 EHMT2 EIF2AK2 EIF2B3 EIF3A EIF3B EIF3D EIF3E EIF3F EIF3G EIF3H EIF3I EIF3K EIF3L EIF3M EIF4A1 EIF4A3 EIF4B EIF4E EIF4E2 EIF4G1 EIF4G2 EIF4G3 EIF6 ELAVL1 ELL ELOA ELOB ELOC ELOF1 EMD EMSY ENDOD1 ENO1 ENY2 EP300 EP400 EPB41 EPB41L5 EPC1 EPC2 ERCC2 ERCC3 ERCC4 ERG28 ERH ERLIN1 ERLIN2 ESCO2 ESRP2 ESS2 ESYT2 EWSR1 EXOSC10 EXOSC2 EXOSC3 EXOSC4 EXOSC7 EXOSC8 EXOSC9 EZH2 EZR FABP5 FAM111A FAM111B FAM120A FAM133B FAM32A FAM50A FAR1 FARP1 FAT1 FAU FBL FBXO11 FBXO28 FBXW7 FHDC1 FHL2 FIP1L1 FLG FLG2 FLII FLNA FLOT1 FMR1 FNBP4 FOS FOSL2 FOXA1 FOXK1 FOXK2 FRG1 FRY FTSJ3 FUBP1 FUBP3 FUS FXR1 FXR2 FYRD1 FYTTD1 G3BP1 G3BP2 GAPDH GAR1 GATA6 GATAD1 GATAD2A GATAD2B GCN1 GEMIN4 GEN1 GGCT GGH GIGYF2 GLYR1 GNB2 GNG12 GNL2 GNL3 GPALPP1 GPANK1 GPATCH1 GPATCH4 GPATCH8 GPC1 GPKOW GPN1 GPN3 GRHL2 GRID2 GRWD1 GSDMA GSN GSTP1 GTF2A1 GTF2B GTF2E1 GTF2E2 GTF2F1 GTF2F2 GTF2H1 GTF2H3 GTF2H4 GTF2H5 GTF2I GTF3C1 GTF3C2 GTF3C3 GTF3C4 GTF3C5 GTPBP4 GTSE1 GZF1 H1-0 H1-10 H1-2 H1-3 H1-4 H1-5 H3-7 H4C1 HACD1 HACD2 HACD3 HASPIN HBA1 HBB HBE1 HCFC1 HCFC2 HDAC1 HDAC2 HDAC3 HDGFL2 HDLBP HEATR1 HECA HELLS HELZ HERC2 HIF1A HIGD1A HIRA HMG20A HMG20B HMGA1 HMGXB4 HNF1B HNRNPA0 HNRNPA1 HNRNPA2B1 HNRNPA3 HNRNPAB HNRNPC HNRNPD HNRNPDL HNRNPF HNRNPH1 HNRNPH2 HNRNPH3 HNRNPK HNRNPL HNRNPLL HNRNPM HNRNPR HNRNPU HNRNPUL1 HNRNPUL2 HOMEZ HOXA11 HOXA13 HOXB13 HOXB8 HOXB9 HP1BP3 HRNR HSP90AA1 HSP90AB1 HSP90B1 HSPA5 HSPA8 HSPA9 HSPB1 HSPD1 HSPE1 HSPG2 HSPH1 HTATSF1 IBTK ICE1 ICE2 IDH2 IFI16 IFT38 IK IKZF5 ILF2 ILF3 IMMT IMP3 INCENP ING1 ING2 ING3 ING5 INIP INO80 INO80B INO80C INO80D INO80E INTS1 INTS10 INTS11 INTS12 INTS13 INTS14 INTS15 INTS2 INTS3 INTS4 INTS5 INTS6 INTS6L INTS7 INTS8 INTS9 IQGAP1 IQGAP2 IQGAP3 IREB2 IRF2BP2 ISY1 IWS1 JADE1 JADE2 JADE3 JAZF1 JPH1 JUN JUNB JUND JUP KANK2 KANSL1 KANSL3 KAT14 KAT2A KAT2B KAT5 KAT6A KAT6B KAT7 KAT8 KDM1A KDM1B KDM2A KDM2B KDM3B KDM5A KDM5B KDM5C KDM6A KDM6B KDM7A KHDRBS1 KHDRBS3 KHSRP KIAA1217 KIDINS220 KIF18B KIF20A KIF20B KIF22 KIF23 KIF2A KIF2C KIF4A KIFC1 KIN KLF13 KLF16 KLF5 KLHL12 KMT2A KMT2B KMT2C KMT2D KMT2E KNL1 KNOP1 KPLCE KPNA1 KPNA2 KPNA3 KPNA4 KPNB1 KPRP KRI1 KRR1 KRT1 KRT10 KRT13 KRT14 KRT16 KRT17 KRT18 KRT19 KRT2 KRT20 KRT23 KRT27 KRT31 KRT32 KRT4 KRT5 KRT6A KRT6B KRT71 KRT72 KRT75 KRT77 KRT78 KRT8 KRT80 KRT9 KTN1 L3MBTL2 L3MBTL3 LACTB LAMA5 LAMB1 LAMC1 LARP1 LARP4 LARP4B LARP7 LAS1L LBR LCOR LDHA LDHB LEMD2 LENG8 LEO1 LGALS3 LGALS7 LIG3 LIN37 LIN54 LIN7C LIN9 LLPH LMNA LMNB1 LMNB2 LMO7 LMTK3 LONP1 LONP2 LRCH1 LRIF1 LRRC59 LRRFIP2 LRWD1 LSG1 LSM12 LSM14B LSM2 LSM3 LSM4 LSM5 LSM6 LSM7 LSM8 LTV1 LUC7L LUC7L2 LUC7L3 LUZP1 LYAR LYZ MACF1 MACO1 MACROH2A1 MACROH2A2 MAD2L2 MAGOH MAGOHB MAGT1 MAK16 MAP4 MAP7 MAP7D1 MARK2 MARK3 MARS1 MATR3 MAU2 MAX MBD1 MBD2 MBD5 MBIP MBOAT7 MBTD1 MCCC1 MCCC2 MCM10 MCM2 MCM3 MCM4 MCM5 MCM6 MCM7 MCOLN1 MCRIP1 MCRS1 MDC1 MDH1 MDH2 MDN1 MEAF6 MED1 MED10 MED11 MED12 MED13 MED13L MED14 MED15 MED16 MED17 MED18 MED19 MED20 MED21 MED22 MED23 MED24 MED25 MED26 MED27 MED28 MED29 MED30 MED31 MED4 MED6 MED7 MED8 MED9 MEF2D MEN1 MEPCE METTL14 METTL3 MFAP1 MGA MGST3 MIDEAS MIER1 MIS12 MKI67 MKRN2 MLLT1 MLLT10 MLLT3 MLLT6 MMS22L MNAT1 MOGS MORC4 MORF4L1 MORF4L2 MOV10 MPG MPHOSPH8 MPND MRE11 MRGBP MRPL22 MRPS27 MRPS34 MRTO4 MSI2 MSL1 MSL2 MSLN MT-CO2 MTA1 MTA2 MTA3 MTCL1 MTF2 MTFR2 MTREX MTUS1 MTX2 MUC5AC MUCL1 MUS81 MYBBP1A MYBL1 MYBL2 MYC MYCBP MYH10 MYH9 MYL6 MYO10 MYO1B MYO1C MYO5A MYO6 NABP1 NABP2 NAP1L1 NAT10 NBN NCAPH2 NCBP1 NCBP2 NCBP3 NCKAP1 NCOA5 NCOA6 NCOR1 NCOR2 NDUFA9 NEBL NEDD8 NELFA NELFB NELFCD NELFE NFAT5 NFIA NFIB NFIC NFIL3 NFIX NFRKB NFXL1 NFYC NGDN NHP2 NHS NHSL3 NIFK NIP7 NIPBL NKAP NKRF NKTR NLE1 NMNAT1 NOC2L NOC3L NOC4L NOL10 NOL11 NOL12 NOL6 NOL7 NOL8 NOL9 NOLC1 NOM1 NONO NOP10 NOP14 NOP16 NOP2 NOP56 NOP58 NOP9 NOS1AP NOSIP NPAT NPM1 NPM3 NR2F2 NRF1 NSA2 NSD1 NSD2 NSD3 NSL1 NSMCE1 NSMCE3 NSMCE4A NSRP1 NSUN5 NT5E NUCLEOLIN NUDT16L1 NUDT21 NUFIP2 NUMA1 NUP98 NUSAP1 NVL NXF1 OAT OGT ORC1 ORC2 ORC3 ORC4 ORC5 OSBPL8 OSTC OTUD4 P3H1 P4HB PABPC1 PABPC4 PABPN1 PAF1 PAGR1 PAK1IP1 PAK6 PAPOLG PARP1 PARP12 PATZ1 PAWR PAX6 PAXBP1 PAXIP1 PBRM1 PC PCARE PCBP1 PCBP2 PCCB PCF11 PCGF1 PCGF2 PCGF5 PCGF6 PCID2 PCNA PDCD11 PDE4A PDIA3 PDRG1 PDS5A PEAK1 PEBP1 PELP1 PER1 PER2 PES1 PEX14 PFDN2 PFDN6 PFN1 PGAM5 PGK1 PHB1 PHB2 PHC1 PHC2 PHC3 PHF12 PHF14 PHF2 PHF20 PHF21A PHF3 PHF5A PHF8 PHIP PHRF1 PIAS1 PIAS2 PIH1D1 PIK3C2A PINX1 PIP PKM PKP1 PKP2 PKP3 PLEC PLEKHA5 PLK1 PLRG1 PNN PNO1 POF1B POGZ POLD2 POLD3 POLDIP3 POLE3 POLR1G POLR2A POLR2B POLR2C POLR2D POLR2E POLR2G POLR2H POLR2I POLR2J POLR2K POLR2L POLR2M POLRMT POMGNT2 POP1 POP7 POT1 PPAN PPHLN1 PPIA PPIB PPIE PPIG PPIH PPIL1 PPIL2 PPIL3 PPIL4 PPP1CA PPP1CB PPP1CC PPP1R10 PPP1R26 PPP2CA PPP2R1A PPP2R1B PPRC1 PPWD1 PQBP1 PRAG1 PRC1 PRCC PRDM10 PRDM15 PRDM2 PRDM4 PRDX1 PRDX2 PRDX3 PRKCQ PRKDC PRKRA PRKRIP1 PRMT1 PRMT5 PRP4K PRPF19 PRPF3 PRPF31 PRPF38A PRPF38B PRPF4 PRPF40A PRPF6 PRPF8 PRR12 PRR36 PRRC2A PRRC2B PRRC2C PRSS2 PRSS23 PRSS3 PSIP1 PSMA1 PSMB5 PSMC3 PSMC5 PSMC6 PSMD2 PSMD3 PSME3 PSME4 PSPC1 PTBP1 PTBP2 PTDSS1 PTMA PUF60 PUM1 PUM2 PUM3 PWP1 PWP2 PYGB QPCTL QRICH1 QSER1 RAB10 RAB11FIP5 RAB7A RACGAP1 RACK1 RAD18 RAD21 RAD23B RAD50 RAD52 RAE1 RAI1 RALY RANGAP1 RB1 RBBP4 RBBP5 RBBP6 RBBP7 RBFOX1 RBFOX2 RBM10 RBM12B RBM14 RBM15 RBM15B RBM17 RBM19 RBM22 RBM25 RBM27 RBM28 RBM33 RBM34 RBM39 RBM4 RBM42 RBM47 RBM5 RBM6 RBM7 RBM8A RBMS2 RBMX RBMX2 RBMXL1 RBPJ RBX1 RCC1 RCC2 RCL1 RCOR1 RCOR3 RECQL5 RER1 RERE RESF1 REV3L REXO1 REXO4 RFC1 RFC2 RFC3 RFC4 RFC5 RFX1 RHBDD2 RIF1 RIN3 RING1 RIOX1 RIOX2 RLF RMI2 RNF111 RNF113A RNF115 RNF169 RNF170 RNF2 RNF20 RNF40 RNF6 RNGTT RNPS1 RP9 RPAP2 RPAP3 RPF2 RPL10 RPL10A RPL11 RPL12 RPL13 RPL13A RPL14 RPL15 RPL17 RPL18 RPL18A RPL19 RPL21 RPL22 RPL22L1 RPL23 RPL23A RPL24 RPL27 RPL27A RPL28 RPL29 RPL3 RPL30 RPL31 RPL32 RPL34 RPL35 RPL35A RPL36 RPL37A RPL38 RPL4 RPL5 RPL6 RPL7 RPL7A RPL7L1 RPL8 RPL9 RPLP0 RPLP1 RPLP2 RPN1 RPN2 RPP25L RPP30 RPRD1A RPRD1B RPRD2 RPS10 RPS11 RPS12 RPS13 RPS14 RPS15 RPS15A RPS16 RPS17 RPS18 RPS19 RPS19BP1 RPS2 RPS20 RPS21 RPS23 RPS24 RPS25 RPS26 RPS27 RPS27A RPS27L RPS28 RPS29 RPS3 RPS3A RPS4X RPS5 RPS6 RPS6KC1 RPS7 RPS8 RPS9 RPSA RRBP1 RREB1 RRP1 RRP12 RRP15 RRP1B RRP7A RRP8 RRP9 RRS1 RSBN1 RSBN1L RSF1 RSL1D1 RSL24D1 RSRC1 RSRP1 RTCB RTRAF RUNX1 RUNX2 RUVBL1 RUVBL2 S100A10 S100A14 S100A16 S100A7 S100A8 S100A9 SACK1H SAFB SAFB2 SAMD1 SAP130 SAP18 SAP30 SAP30BP SARNP SART1 SART3 SATB2 SBSN SCAF1 SCAF11 SCAF4 SCAF8 SCAI SCD SCGB1D2 SCMH1 SCRIB SDAD1 SDC1 SDC4 SDCBP SDE2 SDK2 SEC13 SEC16A SEC22B SEC61A1 SEC61B SENP3 SENP7 SEPTIN2 SEPTIN9 SERBP1 SERPINA3 SERPINB10 SERPINB12 SET SETD1A SETD2 SETD5 SETDB1 SETDB2 SETX SF1 SF3A1 SF3A2 SF3A3 SF3B1 SF3B2 SF3B3 SF3B4 SF3B5 SF3B6 SFMBT1 SFN SFPQ SFSWAP SGF29 SGO1 SGO2 SH3BP4 SHROOM3 SIN3A SIN3B SKI SKIC8 SKIL SKP1 SLAIN2 SLC12A2 SLC16A1 SLC25A1 SLC25A13 SLC25A3 SLC25A4 SLC25A5 SLC25A6 SLC27A2 SLC2A1 SLC35B2 SLTM SLU7 SLX4 SLX4IP SLX9 SMAD3 SMARCA4 SMARCA5 SMARCB1 SMARCC1 SMARCC2 SMARCD1 SMARCD2 SMARCE1 SMC1A SMC2 SMC3 SMC4 SMC5 SMC6 SMCHD1 SMNDC1 SMTN SMU1 SND1 SNIP1 SNRNP200 SNRNP27 SNRNP40 SNRNP70 SNRPA SNRPA1 SNRPB SNRPB2 SNRPC SNRPD1 SNRPD2 SNRPD3 SNRPE SNRPF SNU13 SNW1 SON SORBS2 SP1 SP100 SP110 SP2 SP3 SPATS2 SPATS2L SPC24 SPC25 SPEN SPIN1 SPOP SPOUT1 SPTB SPTY2D1 SQSTM1 SRBD1 SRCAP SRP14 SRP68 SRP72 SRP9 SRPK1 SRPK2 SRPRB SRRM1 SRRM2 SRRT SRSF1 SRSF10 SRSF2 SRSF3 SRSF4 SRSF5 SRSF6 SRSF7 SRSF8 SRSF9 SSBP1 SSR3 SSR4 SSRP1 STAU1 STAU2 STEEP1 STK40 STOML2 STT3A STT3B SUDS3 SUGP1 SUGP2 SUMO1 SUN2 SUPT16H SUPT20H SUPT3H SUPT4H1 SUPT5H SUPT6H SUPT7L SURF4 SURF6 SUV39H1 SUV39H2 SUZ12 SYBU SYF2 SYMPK SYNCRIP SYNPO TACC2 TADA1 TADA2A TADA2B TADA3 TAF1 TAF10 TAF12 TAF13 TAF15 TAF2 TAF3 TAF4 TAF5 TAF5L TAF6 TAF6L TAF7 TAF8 TAF9 TAF9B TARDBP TASOR TASOR2 TBL1XR1 TBL2 TBL3 TBP TBPL1 TBX3 TCERG1 TCF12 TCF20 TCF3 TCF7L2 TCOF1 TDRD3 TEAD1 TEAD4 TECR TEFM TENT2 TENT4B TERF1 TERF2 TERF2IP TET2 TEX10 TFCP2 TFIP11 TFPT TGFBR3 TGM1 TGM2 TGM3 THAP11 THAP7 THOC1 THOC2 THOC3 THOC5 THOC6 THOC7 THRAP3 TIA1 TIAL1 TIGD2 TIMMDC1 TINF2 TJP1 TJP2 TJP3 TKT TLE3 TLK1 TMA16 TMCO1 TMEM109 TMEM201 TMEM33 TMEM43 TMPO TNRC18 TOE1 TONSL TOP1 TOP2A TOP2B TOP3B TOPORS TOR1AIP1 TOX4 TP53BP1 TP73 TPI1 TPR TPX2 TRA2A TRA2B TRAM1 TRIM24 TRIM26 TRIM27 TRIM28 TRIM33 TRIP12 TRIP4 TRRAP TSLIG3A TSPYL1 TTC14 TTF2 TUBA1B TUBA4A TUBB TUBB3 TUBB4B TUT4 TWNK TXN TXNL4A U2AF2 U2SURP UBAC2 UBAP2 UBAP2L UBL5 UBN1 UBN2 UBP1 UBQLN1 UBQLN4 UBTF UBXN8 UCHL5 UFM1 UHRF1 UIMC1 UNK UPF1 URB1 URB2 URI1 USF2 USP10 USP28 USP36 USP39 USP42 USP7 UTP11 UTP14A UTP15 UTP18 UTP23 UTP3 UTP4 UTP6 UTY UXT VAPA VAPB VCL VCP VDAC1 VDAC2 VDAC3 VIM VIRMA VPS37D VPS72 VRK2 WAC WASF2 WBP11 WDFY4 WDR12 WDR18 WDR3 WDR33 WDR36 WDR43 WDR5 WDR70 WDR75 WDR76 WDR82 WDR83 WFS1 WIZ WTAP XAB2 XBP1 XPC XPNPEP1 XPO1 XRCC5 XRCC6 XRN1 XRN2 YAP1 YBX1 YBX3 YEATS2 YEATS4 YJU2 YJU2B YLPM1 YME1L1 YTHDC1 YTHDF1 YTHDF2 YTHDF3 YWHAB YWHAE YWHAG YWHAQ YWHAZ YY1 ZBTB1 ZBTB11 ZBTB24 ZBTB33 ZBTB38 ZBTB4 ZBTB41 ZC3H11A ZC3H11B ZC3H11C ZC3H13 ZC3H14 ZC3H18 ZC3H4 ZC3H8 ZC3HAV1 ZCCHC10 ZCCHC3 ZCCHC8 ZCCHC9 ZFC3H1 ZFHX3 ZFP62 ZFP90 ZFP91 ZFR ZFY ZMAT2 ZMYM1 ZMYM2 ZMYM3 ZMYM4 ZMYND11 ZMYND8 ZNF106 ZNF121 ZNF148 ZNF174 ZNF189 ZNF202 ZNF207 ZNF236 ZNF267 ZNF274 ZNF276 ZNF280C ZNF280D ZNF281 ZNF286A ZNF292 ZNF317 ZNF318 ZNF326 ZNF337 ZNF354A ZNF428 ZNF445 ZNF451 ZNF48 ZNF496 ZNF518A ZNF518B ZNF592 ZNF608 ZNF609 ZNF616 ZNF622 ZNF638 ZNF644 ZNF668 ZNF687 ZNF689 ZNF7 ZNF770 ZNF800 ZNF823 ZNF830 ZNF888 ZNHIT3 ZNHIT6 ZSCAN5A ZSWIM9 ZWINT ZZZ3
Column: pnas.2321502121.sd01.xlsx-Sheet1-Unnamed_2

Genes (2030): AADAC AATF ABCD3 ABCF2 ABI1 ABI2 ABRAXAS1 ACACA ACD ACIN1 ACSL3 ACTA2 ACTB ACTG1 ACTL6A ACTN4 ACTR3 ACTR5 ACTR6 ACTR8 ADAR ADD1 ADNP ADNP2 ADRM1 AFF1 AFF4 AGR2 AGRN AHCTF1 AHDC1 AHNAK AHR AIFM1 AIMP2 AKAP17A AKAP8 AKAP8L AKR1A1 ALB ALDOA ALKBH5 ALYREF AMPD3 AMY1B ANAPC1 ANAPC5 ANAPC7 ANK2 ANKHD1 ANKRD11 ANKRD12 ANKRD17 ANXA1 ANXA2 ANXA5 AP1M2 AP2A1 AP2A2 AP2B1 AP2M1 API5 APOA1 APOBEC3B APOBEC3C APOBEC3F AQR ARF3 ARF6 ARG1 ARGLU1 ARHGAP21 ARHGAP29 ARID1A ARID2 ARID4B ARID5B ARL6IP4 ARMC5 ARNT ARPC4 ASCC1 ASCC2 ASCC3 ASCL2 ASDURF ASF1A ASF1B ASH1L ASH2L ASPH ASPM ASXL2 ATAD2 ATAD3A ATAD3B ATAD5 ATF7IP ATN1 ATP1A1 ATP2A2 ATP5F1A ATP5F1B ATP5MK ATP6V1E1 ATRX ATXN1 ATXN1L ATXN2 ATXN2L ATXN7 ATXN7L3 AURKA AURKB AXDND1 AZGP1 B3GAT3 BABAM2 BACC1 BAG2 BAIAP2 BANF1 BANP BAP1 BARD1 BAZ1A BAZ1B BAZ2A BAZ2B BBX BCAS2 BCLAF1 BCLAF3 BCOR BCORL1 BEND3 BHLHA15 BHLHE40 BIRC5 BLM BLMH BMAL1 BMAL2 BMI1 BMS1 BOD1L1 BOP1 BPTF BRCA1 BRCA2 BRCC3 BRD1 BRD2 BRD4 BRD7 BRD8 BRD9 BRI3BP BRIX1 BRK1 BRMS1 BRMS1L BRPF1 BRPF3 BRWD1 BRWD3 BTBD1 BTBD2 BUB3 BUD13 BUD31 BYSL C11orf68 C11orf98 C19orf47 C1QBP C1orf226 C1orf35 C3 C5orf24 C6orf120 C9orf78 CAAP1 CABIN1 CACTIN CALM1 CALML5 CALR CAMK2D CAMTA2 CAPRIN1 CAPZA1 CASC3 CASK CASP14 CAT CBFA2T2 CBFB CBLL1 CBX1 CBX2 CBX3 CBX4 CBX5 CBX6 CBX7 CBX8 CCAR1 CCAR2 CCDC12 CCDC137 CCDC71 CCDC71L CCDC86 CCDC9 CCDC9B CCNC CCNH CCNK CCNL1 CCNL2 CCNQ CCNT1 CCNT2 CCRL2 CCT2 CD2BP2 CD59 CDC16 CDC40 CDC5L CDC73 CDCA2 CDCA5 CDCA7 CDCA7L CDCA8 CDK10 CDK11B CDK12 CDK13 CDK7 CDK8 CDK9 CDKN2AIP CDSN CDYL CEBPB CEBPZ CENPB CENPC CENPF CEP170 CEP170B CEP43 CEP78 CETN2 CETN3 CFAP100 CFAP20 CFAP99 CFL1 CGN CHAF1B CHAMP1 CHCHD3 CHD1 CHD2 CHD3 CHD4 CHD6 CHD7 CHD8 CHD9 CHERP CHLSN CHRAC1 CHTOP CIC CIRBP CIRSR CIZ1 CKAP2 CKAP2L CKAP4 CLASP1 CLASP2 CLINT1 CLK1 CLK2 CLK3 CLK4 CLOCK CLP1 CLTC CLU CMAS CMTR1 CNIH4 CNOT1 CNOT7 COIL COP1 COPA CORO1A CORO1C COXFA4 CPNE3 CPSF1 CPSF2 CPSF3 CPSF4 CPSF6 CPSF7 CREB1 CREBBP CRIPT CRNKL1 CRY1 CRY2 CS CSNK1A1 CSNK1D CSNK1E CSNK2A1 CSNK2A2 CSNK2B CSTA CSTF1 CSTF2 CSTF2T CSTF3 CTBP1 CTBP2 CTCF CTNNB1 CTNNBL1 CTNND1 CTR9 CTSD CUL1 CUL3 CUL4A CUL4B CWC15 CWC22 CWC25 CWC27 CXXC1 CYFIP1 CYFIP2 DAD1 DARS1 DAXX DAZAP1 DCAF7 DCD DDB1 DDOST DDX1 DDX10 DDX17 DDX18 DDX20 DDX21 DDX23 DDX24 DDX27 DDX31 DDX39A DDX39B DDX3X DDX3Y DDX41 DDX42 DDX47 DDX49 DDX5 DDX50 DDX51 DDX52 DDX54 DDX55 DDX56 DDX6 DECR1 DEK DERL1 DGCR6L DGKE DHCR7 DHX15 DHX16 DHX29 DHX30 DHX33 DHX35 DHX36 DHX38 DHX40 DHX57 DHX8 DHX9 DIDO1 DKC1 DLG1 DLG5 DMAP1 DNAAF10 DNAH17 DNAJA1 DNAJA2 DNAJA3 DNAJB12 DNAJB6 DNAJC16 DNAJC9 DNMT1 DNMT3B DNTTIP1 DNTTIP2 DOCK6 DOCK7 DOT1L DPY30 DR1 DROSHA DSC1 DSC3 DSG1 DSG2 DSN1 DSP DST DUSP11 DYNC1H1 DYNC1I2 DYNC1LI1 DYNC1LI2 DYNLL1 DYNLL2 DYNLRB2 DZANK1 EBNA1BP2 ECM1 ECT2 EDC4 EED EEF1A1 EEF1E1 EEF1G EEF2 EFTUD2 EHMT1 EHMT2 EIF2AK2 EIF2B3 EIF3A EIF3B EIF3CL EIF3D EIF3E EIF3F EIF3G EIF3H EIF3I EIF3K EIF3L EIF3M EIF4A1 EIF4A3 EIF4B EIF4E EIF4E2 EIF4G1 EIF4G2 EIF4G3 EIF6 ELAVL1 ELL ELOA ELOB ELOC ELOF1 EMD EMSY ENDOD1 ENO1 ENY2 EP300 EP400 EPB41 EPB41L5 EPC1 EPC2 ERCC2 ERCC3 ERCC4 ERG28 ERH ERLIN1 ERLIN2 ESCO2 ESRP2 ESRRB ESS2 ESYT2 EWSR1 EXOSC10 EXOSC2 EXOSC3 EXOSC4 EXOSC7 EXOSC8 EXOSC9 EZH2 EZR FABP5 FAM111A FAM111B FAM120A FAM133B FAM32A FAM50A FAR1 FARP1 FAT1 FAU FBL FBXO11 FBXO28 FBXW7 FHDC1 FHL2 FIP1L1 FLG FLG2 FLII FLNA FLOT1 FMR1 FNBP4 FOS FOSL2 FOXA1 FOXK1 FOXK2 FRG1 FRY FTSJ3 FUBP1 FUBP3 FUS FXR1 FXR2 FYRD1 FYTTD1 G3BP1 G3BP2 GAPDH GAR1 GATA6 GATAD1 GATAD2A GATAD2B GCN1 GEMIN4 GEN1 GGCT GGH GIGYF2 GLUD1 GLYR1 GNB2 GNG12 GNL2 GNL3 GPALPP1 GPANK1 GPATCH1 GPATCH4 GPATCH8 GPC1 GPKOW GPN1 GPN3 GRHL2 GRID2 GRWD1 GSDMA GSN GSTP1 GTF2A1 GTF2B GTF2E1 GTF2E2 GTF2F1 GTF2F2 GTF2H1 GTF2H2 GTF2H3 GTF2H4 GTF2H5 GTF2I GTF3C1 GTF3C2 GTF3C3 GTF3C4 GTF3C5 GTPBP4 GTSE1 GZF1 H1-0 H1-10 H1-2 H1-3 H1-4 H1-5 H2AC11 H2AC4 H2AZ1 H2BC12 H3-7 H3C1 H4C1 HACD1 HACD2 HACD3 HASPIN HBA1 HBB HBE1 HCFC1 HCFC2 HDAC1 HDAC2 HDAC3 HDGFL2 HDLBP HEATR1 HECA HELLS HELZ HERC2 HIF1A HIGD1A HIRA HMG20A HMG20B HMGA1 HMGXB4 HNF1B HNRNPA0 HNRNPA1 HNRNPA2B1 HNRNPA3 HNRNPAB HNRNPC HNRNPD HNRNPDL HNRNPF HNRNPH1 HNRNPH2 HNRNPH3 HNRNPK HNRNPL HNRNPLL HNRNPM HNRNPR HNRNPU HNRNPUL1 HNRNPUL2 HOMEZ HOXA11 HOXA13 HOXB13 HOXB8 HOXB9 HP1BP3 HRNR HSP90AA1 HSP90AB1 HSP90B1 HSPA1A HSPA5 HSPA8 HSPA9 HSPB1 HSPD1 HSPE1 HSPG2 HSPH1 HTATSF1 IBTK ICE1 ICE2 IDH2 IFI16 IFT38 IGLL5 IK IKZF5 ILF2 ILF3 IMMT IMP3 INCENP ING1 ING2 ING3 ING5 INIP INO80 INO80B INO80C INO80D INO80E INTS1 INTS10 INTS11 INTS12 INTS13 INTS14 INTS15 INTS2 INTS3 INTS4 INTS5 INTS6 INTS6L INTS7 INTS8 INTS9 IQGAP1 IQGAP2 IQGAP3 IREB2 IRF2BP2 ISY1 IWS1 JADE1 JADE2 JADE3 JAZF1 JPH1 JUN JUNB JUND JUP KANK2 KANSL1 KANSL3 KAT14 KAT2A KAT2B KAT5 KAT6A KAT6B KAT7 KAT8 KDM1A KDM1B KDM2A KDM2B KDM3B KDM5A KDM5B KDM5C KDM6A KDM6B KDM7A KHDRBS1 KHDRBS3 KHSRP KIAA1217 KIDINS220 KIF18B KIF20A KIF20B KIF22 KIF23 KIF2A KIF2C KIF4A KIFC1 KIN KLF13 KLF16 KLF5 KLHL12 KMT2A KMT2B KMT2C KMT2D KMT2E KNL1 KNOP1 KPLCE KPNA1 KPNA2 KPNA3 KPNA4 KPNB1 KPRP KRI1 KRR1 KRT1 KRT10 KRT13 KRT14 KRT16 KRT17 KRT18 KRT19 KRT2 KRT20 KRT23 KRT27 KRT31 KRT32 KRT4 KRT5 KRT6A KRT6B KRT71 KRT72 KRT75 KRT77 KRT78 KRT8 KRT80 KRT9 KTN1 L3MBTL2 L3MBTL3 LACTB LAMA5 LAMB1 LAMC1 LARP1 LARP4 LARP4B LARP7 LAS1L LBR LCOR LDHA LDHB LEMD2 LENG8 LEO1 LGALS3 LGALS7 LIG3 LIN37 LIN54 LIN7C LIN9 LLPH LMNA LMNB1 LMNB2 LMO7 LMTK3 LONP1 LONP2 LRCH1 LRIF1 LRRC59 LRRFIP2 LRWD1 LSG1 LSM12 LSM14B LSM2 LSM3 LSM4 LSM5 LSM6 LSM7 LSM8 LTV1 LUC7L LUC7L2 LUC7L3 LUZP1 LYAR LYZ MACF1 MACO1 MACROH2A1 MACROH2A2 MAD2L2 MAGOH MAGOHB MAGT1 MAK16 MAP4 MAP7 MAP7D1 MARK2 MARK3 MARS1 MAST4 MATR3 MAU2 MAX MBD1 MBD2 MBD5 MBIP MBNL2 MBOAT7 MBTD1 MCCC1 MCCC2 MCM10 MCM2 MCM3 MCM4 MCM5 MCM6 MCM7 MCOLN1 MCRIP1 MCRS1 MDC1 MDH1 MDH2 MDN1 MEAF6 MED1 MED10 MED11 MED12 MED13 MED13L MED14 MED15 MED16 MED17 MED18 MED19 MED20 MED21 MED22 MED23 MED24 MED25 MED26 MED27 MED28 MED29 MED30 MED31 MED4 MED6 MED7 MED8 MED9 MEF2D MEN1 MEPCE METTL14 METTL3 MFAP1 MGA MGST3 MIDEAS MIER1 MIS12 MKI67 MKRN2 MLLT1 MLLT10 MLLT3 MLLT6 MMS22L MNAT1 MOGS MORC4 MORF4L1 MORF4L2 MOV10 MPG MPHOSPH8 MPND MRE11 MRGBP MRPL22 MRPS27 MRPS34 MRTO4 MSI2 MSL1 MSL2 MSLN MT-CO2 MTA1 MTA2 MTA3 MTCL1 MTF2 MTFR2 MTREX MTUS1 MTX2 MUC5AC MUCL1 MUS81 MYBBP1A MYBL1 MYBL2 MYC MYCBP MYH10 MYH9 MYL12B MYL6 MYO10 MYO1B MYO1C MYO5A MYO6 NABP1 NABP2 NAP1L1 NAT10 NBN NCAPH2 NCBP1 NCBP2 NCBP3 NCKAP1 NCOA5 NCOA6 NCOR1 NCOR2 NDEL1 NDUFA9 NEBL NEDD8 NELFA NELFB NELFCD NELFE NFAT5 NFIA NFIB NFIC NFIL3 NFIX NFRKB NFXL1 NFYC NGDN NHP2 NHS NHSL3 NIFK NIP7 NIPBL NKAP NKRF NKTR NLE1 NME1 NMNAT1 NOC2L NOC3L NOC4L NOL10 NOL11 NOL12 NOL6 NOL7 NOL8 NOL9 NOLC1 NOM1 NOMO3 NONO NOP10 NOP14 NOP16 NOP2 NOP56 NOP58 NOP9 NOS1AP NOSIP NPAT NPM1 NPM3 NR2F2 NRF1 NSA2 NSD1 NSD2 NSD3 NSL1 NSMCE1 NSMCE3 NSMCE4A NSRP1 NSUN5 NT5E NUCLEOLIN NUDT16L1 NUDT21 NUFIP2 NUMA1 NUP98 NUSAP1 NVL NXF1 OAT OGT ORC1 ORC2 ORC3 ORC4 ORC5 OSBPL8 OSTC OTUD4 P3H1 P4HB PABPC1 PABPC4 PABPN1 PAF1 PAGR1 PAK1IP1 PAK6 PAPOLG PARP1 PARP12 PATZ1 PAWR PAX6 PAXBP1 PAXIP1 PBRM1 PC PCARE PCBP1 PCBP2 PCCB PCF11 PCGF1 PCGF2 PCGF5 PCGF6 PCID2 PCNA PDCD11 PDE4A PDIA3 PDRG1 PDS5A PEAK1 PEBP1 PELP1 PER1 PER2 PES1 PEX14 PFDN2 PFDN6 PFN1 PGAM5 PGK1 PHB1 PHB2 PHC1 PHC2 PHC3 PHF12 PHF14 PHF2 PHF20 PHF21A PHF3 PHF5A PHF8 PHIP PHRF1 PIAS1 PIAS2 PIH1D1 PIK3C2A PINX1 PIP PITX3 PKM PKP1 PKP2 PKP3 PKP4 PLEC PLEKHA5 PLK1 PLRG1 PNN PNO1 POF1B POGZ POLD2 POLD3 POLDIP3 POLE3 POLR1G POLR2A POLR2B POLR2C POLR2D POLR2E POLR2G POLR2H POLR2I POLR2J POLR2K POLR2L POLR2M POLRMT POMGNT2 POP1 POP7 POT1 POU2F2 PPAN PPHLN1 PPIA PPIB PPIE PPIG PPIH PPIL1 PPIL2 PPIL3 PPIL4 PPP1CA PPP1CB PPP1CC PPP1R10 PPP1R26 PPP2CA PPP2R1A PPP2R1B PPP3CB PPRC1 PPWD1 PQBP1 PRAG1 PRC1 PRCC PRDM10 PRDM15 PRDM2 PRDM4 PRDX1 PRDX2 PRDX3 PRKCQ PRKDC PRKRA PRKRIP1 PRMT1 PRMT5 PRP4K PRPF19 PRPF3 PRPF31 PRPF38A PRPF38B PRPF4 PRPF40A PRPF6 PRPF8 PRR12 PRR36 PRRC2A PRRC2B PRRC2C PRSS2 PRSS23 PRSS3 PSIP1 PSMA1 PSMB5 PSMC3 PSMC5 PSMC6 PSMD2 PSMD3 PSME3 PSME4 PSPC1 PTBP1 PTBP2 PTDSS1 PTMA PUF60 PUM1 PUM2 PUM3 PWP1 PWP2 PYGB QPCTL QRICH1 QSER1 RAB10 RAB11FIP5 RAB7A RACGAP1 RACK1 RAD18 RAD21 RAD23B RAD50 RAD52 RAE1 RAI1 RALY RANGAP1 RB1 RBBP4 RBBP5 RBBP6 RBBP7 RBFOX1 RBFOX2 RBM10 RBM12B RBM14 RBM15 RBM15B RBM17 RBM19 RBM22 RBM25 RBM27 RBM28 RBM33 RBM34 RBM39 RBM4 RBM42 RBM47 RBM5 RBM6 RBM7 RBM8A RBMS1 RBMS2 RBMX RBMX2 RBMXL1 RBPJ RBX1 RCC1 RCC2 RCL1 RCOR1 RCOR3 RECQL5 RER1 RERE RESF1 REV3L REXO1 REXO4 RFC1 RFC2 RFC3 RFC4 RFC5 RFX1 RHBDD2 RIF1 RIN3 RING1 RIOX1 RIOX2 RLF RMI2 RNF111 RNF113A RNF115 RNF169 RNF170 RNF2 RNF20 RNF40 RNF6 RNGTT RNPS1 RP9 RPAP2 RPAP3 RPF2 RPL10 RPL10A RPL11 RPL12 RPL13 RPL13A RPL14 RPL15 RPL17 RPL18 RPL18A RPL19 RPL21 RPL22 RPL22L1 RPL23 RPL23A RPL24 RPL26 RPL27 RPL27A RPL28 RPL29 RPL3 RPL30 RPL31 RPL32 RPL34 RPL35 RPL35A RPL36 RPL36A RPL37A RPL38 RPL39 RPL4 RPL5 RPL6 RPL7 RPL7A RPL7L1 RPL8 RPL9 RPLP0 RPLP1 RPLP2 RPN1 RPN2 RPP25L RPP30 RPRD1A RPRD1B RPRD2 RPS10 RPS11 RPS12 RPS13 RPS14 RPS15 RPS15A RPS16 RPS17 RPS18 RPS19 RPS19BP1 RPS2 RPS20 RPS21 RPS23 RPS24 RPS25 RPS26 RPS27 RPS27A RPS27L RPS28 RPS29 RPS3 RPS3A RPS4X RPS5 RPS6 RPS6KC1 RPS7 RPS8 RPS9 RPSA RRBP1 RREB1 RRP1 RRP12 RRP15 RRP1B RRP7A RRP8 RRP9 RRS1 RSBN1 RSBN1L RSF1 RSL1D1 RSL24D1 RSRC1 RSRP1 RTCB RTRAF RUNX1 RUNX2 RUVBL1 RUVBL2 S100A10 S100A14 S100A16 S100A7 S100A8 S100A9 SACK1H SAFB SAFB2 SAMD1 SAP130 SAP18 SAP30 SAP30BP SARNP SART1 SART3 SATB2 SBSN SCAF1 SCAF11 SCAF4 SCAF8 SCAI SCD SCGB1D2 SCMH1 SCRIB SDAD1 SDC1 SDC4 SDCBP SDE2 SDK2 SEC13 SEC16A SEC22B SEC61A1 SEC61B SENP3 SENP7 SEPTIN2 SEPTIN9 SERBP1 SERPINA3 SERPINB10 SERPINB12 SET SETD1A SETD2 SETD5 SETDB1 SETDB2 SETX SF1 SF3A1 SF3A2 SF3A3 SF3B1 SF3B2 SF3B3 SF3B4 SF3B5 SF3B6 SFMBT1 SFN SFPQ SFSWAP SGF29 SGO1 SGO2 SH3BP4 SHROOM3 SIN3A SIN3B SKI SKIC8 SKIL SKP1 SLAIN2 SLC12A2 SLC16A1 SLC25A1 SLC25A13 SLC25A3 SLC25A4 SLC25A5 SLC25A6 SLC27A2 SLC2A1 SLC35B2 SLTM SLU7 SLX4 SLX4IP SLX9 SMAD3 SMARCA4 SMARCA5 SMARCB1 SMARCC1 SMARCC2 SMARCD1 SMARCD2 SMARCE1 SMC1A SMC2 SMC3 SMC4 SMC5 SMC6 SMCHD1 SMNDC1 SMTN SMU1 SND1 SNIP1 SNRNP200 SNRNP27 SNRNP40 SNRNP70 SNRPA SNRPA1 SNRPB SNRPB2 SNRPC SNRPD1 SNRPD2 SNRPD3 SNRPE SNRPF SNU13 SNW1 SON SORBS2 SOX11 SP1 SP100 SP110 SP2 SP3 SPATS2 SPATS2L SPC24 SPC25 SPEN SPIN1 SPOP SPOUT1 SPTB SPTY2D1 SQSTM1 SRBD1 SRCAP SRP14 SRP68 SRP72 SRP9 SRPK1 SRPK2 SRPRB SRRM1 SRRM2 SRRT SRSF1 SRSF10 SRSF2 SRSF3 SRSF4 SRSF5 SRSF6 SRSF7 SRSF8 SRSF9 SSBP1 SSR3 SSR4 SSRP1 STAU1 STAU2 STEEP1 STK40 STOML2 STT3A STT3B SUDS3 SUGP1 SUGP2 SUMO1 SUMO3 SUN2 SUPT16H SUPT20H SUPT3H SUPT4H1 SUPT5H SUPT6H SUPT7L SURF4 SURF6 SUV39H1 SUV39H2 SUZ12 SYBU SYF2 SYMPK SYNCRIP SYNPO TACC2 TADA1 TADA2A TADA2B TADA3 TAF1 TAF10 TAF12 TAF13 TAF15 TAF2 TAF3 TAF4 TAF5 TAF5L TAF6 TAF6L TAF7 TAF8 TAF9 TAF9B TARDBP TASOR TASOR2 TBC1D3D TBL1XR1 TBL2 TBL3 TBP TBPL1 TBX3 TCERG1 TCF12 TCF20 TCF3 TCF7L2 TCOF1 TDRD3 TEAD1 TEAD4 TECR TEFM TENT2 TENT4B TERF1 TERF2 TERF2IP TET2 TEX10 TFCP2 TFIP11 TFPT TGFBR3 TGM1 TGM2 TGM3 THAP11 THAP7 THOC1 THOC2 THOC3 THOC5 THOC6 THOC7 THRAP3 TIA1 TIAL1 TIGD2 TIMMDC1 TINF2 TJP1 TJP2 TJP3 TKT TLE3 TLK1 TMA16 TMCO1 TMEM109 TMEM201 TMEM33 TMEM43 TMPO TNRC18 TOE1 TONSL TOP1 TOP2A TOP2B TOP3B TOPORS TOR1AIP1 TOX4 TP53BP1 TP73 TPI1 TPM2 TPR TPX2 TRA2A TRA2B TRAM1 TRIM24 TRIM26 TRIM27 TRIM28 TRIM33 TRIP12 TRIP4 TRRAP TSLIG3A TSPYL1 TTC14 TTF2 TUBA1B TUBA3C TUBA4A TUBB TUBB3 TUBB4B TUT4 TWNK TXN TXNL4A U2AF2 U2SURP UBAC2 UBAP2 UBAP2L UBL5 UBN1 UBN2 UBP1 UBQLN1 UBQLN4 UBTF UBXN8 UCHL5 UFM1 UHRF1 UIMC1 UNK UPF1 URB1 URB2 URI1 USF2 USP10 USP28 USP36 USP39 USP42 USP7 UTP11 UTP14A UTP15 UTP18 UTP23 UTP3 UTP4 UTP6 UTY UXT VAPA VAPB VCL VCP VDAC1 VDAC2 VDAC3 VIM VIRMA VPS37D VPS72 VRK2 WAC WASF2 WBP11 WDFY4 WDR12 WDR18 WDR3 WDR33 WDR36 WDR43 WDR5 WDR70 WDR75 WDR76 WDR82 WDR83 WFS1 WIZ WTAP XAB2 XBP1 XPC XPNPEP1 XPO1 XRCC5 XRCC6 XRN1 XRN2 YAP1 YBX1 YBX3 YEATS2 YEATS4 YJU2 YJU2B YLPM1 YME1L1 YTHDC1 YTHDF1 YTHDF2 YTHDF3 YWHAB YWHAE YWHAG YWHAQ YWHAZ YY1 ZBTB1 ZBTB11 ZBTB24 ZBTB33 ZBTB38 ZBTB4 ZBTB41 ZC3H11A ZC3H11B ZC3H11C ZC3H13 ZC3H14 ZC3H18 ZC3H4 ZC3H8 ZC3HAV1 ZCCHC10 ZCCHC3 ZCCHC8 ZCCHC9 ZFC3H1 ZFHX3 ZFP62 ZFP90 ZFP91 ZFR ZFY ZMAT2 ZMYM1 ZMYM2 ZMYM3 ZMYM4 ZMYND11 ZMYND8 ZNF106 ZNF121 ZNF148 ZNF174 ZNF189 ZNF202 ZNF207 ZNF236 ZNF267 ZNF274 ZNF276 ZNF280C ZNF280D ZNF281 ZNF286A ZNF292 ZNF317 ZNF318 ZNF320 ZNF326 ZNF337 ZNF354A ZNF428 ZNF445 ZNF451 ZNF48 ZNF496 ZNF518A ZNF518B ZNF592 ZNF600 ZNF608 ZNF609 ZNF616 ZNF622 ZNF638 ZNF644 ZNF668 ZNF687 ZNF689 ZNF7 ZNF770 ZNF799 ZNF800 ZNF823 ZNF830 ZNF888 ZNHIT3 ZNHIT6 ZSCAN5A ZSWIM9 ZWINT ZZZ3
Column: pnas.2321502121.sd01.xlsx-Sheet1-Unnamed_11

Paper: PMC11009653
